Paper: PMC6891081
Gene lists read by software from the paper's tables and supplementary files (Rummagene). Names were converted to human gene symbols, whatever the organism studied; row order is not kept.

Column: JCB_201904098_TableS1.xlsx-All_datasets-PSPs_-_Naganuma_et_al_and_Mannen_et_al
Caption: Table S1 (Excel)
Genes (43): HNRNPA1, TAF15, DAZAP1, SRSF10, HNRNPA1L2, CPSF7, NUDT21, ZC3H6, ELAVL1, CELF6, RBM12, TSLIG3A, RBM7, SFPQ, FUS, FIGN, EWSR1, PSPC1, MATR3, NONO, HNRNPH1, HNRNPH3, AHDC1, SS18L1, HNRNPUL1, RBMX, CIRBP, AKAP8L, UBAP2L, RBM3, MEX3C, ZNF335, HNRNPK, HNRNPF, CPSF6, RBM4B, RUNX3, RBM14, HNRNPR, DLX3, TARDBP, RBFOX2, PCED1A

Column: JCB_201904098_TableS1.xlsx-All_datasets-NEAT1-bound_CHART_-_West_et_al
Caption: Table S1 (Excel)
Genes (29): AKAP8, FAM120A, SFPQ, CSTF2, ESRP2, API5, SRRT, RBM45, RBM12B, PSPC1, HNRNPH3, TARDBP, PIP, SAFB, CDC5L, HNRNPF, DDX42, PUF60, HNRNPH2, FUS, SAFB2, PRPF40A, SRSF5, CIRBP, HNRNPUL1, NCBP3, PURA, PURB, CPSF7

Column: JCB_201904098_TableS1.xlsx-All_datasets-NEAT1-bound_eCLIP_-_Nakagawa_et_al
Caption: Table S1 (Excel)
Genes (73): UPF1, DKC1, GEMIN5, PCBP2, U2AF1, TARDBP, SF3B4, DDX6, DHX30, PTBP1, HNRNPU, EXOSC5, ILF3, SFPQ, CSTF2, HNRNPK, FTO, NOLC1, HNRNPA1, FAM120A, IGF2BP1, HNRNPUL1, NPM1, EWSR1, DROSHA, CSTF2T, FASTKD2, TAF15, NCBP2, KHSRP, UCHL5, IGF2BP2, HNRNPL, U2AF2, FUBP3, QKI, FMR1, SLBP, GTF2F1, SMNDC1, MATR3, HLTF, AKAP8L, HNRNPM, EIF3D, FASTKD4, ZC3H11A, LSM11, EIF4G2, DGCR8, RBM15, RBM5, DDX42, METAP2, XRN2, ZRANB2, BCCIP, CDC40, SUGP2, XRCC6, SRSF7, EFTUD2, SRSF1, NONO, NKRF, XPO5, AARS1, KHDRBS1, TIA1, HNRNPC, RBFOX2, PPIL4, SLTM

Column: JCB_201904098_TableS1.xlsx-All_datasets-NEAT1-bound_eCLIP_-_Lin_et_al
Caption: Table S1 (Excel)
Genes (50): RBM15, XRCC6, FASTKD2, SRSF1, DROSHA, SRSF7, FAM120A, TIA1, HNRNPK, DDX6, TARDBP, U2AF2, FMR1, PUS1, AKAP8L, HNRNPUL1, NCBP2, HNRNPM, EWSR1, CDC40, AARS1, PCBP2, HNRNPA1, METAP2, XPO5, QKI, PTBP1, UPF1, DKC1, KHSRP, RBFOX2, GTF2F1, IGF2BP1, LSM11, DGCR8, BCCIP, ZRANB2, KHDRBS1, FTO, EIF4G2, U2AF1, TAF15, CSTF2T, FUBP3, SFPQ, CSTF2, SF3B4, HNRNPU, NONO, UCHL5

Column: JCB_201904098_TableS1.xlsx-All_datasets-SGs_-_Jain_et_al_all
Caption: Table S1 (Excel)
Genes (406): FUBP3, DHX30, PARG, TMOD3, FMR1, EPPK1, ETF1, HSPA9, HELZ, LSM14A, SFPQ, NOSIP, PRMT1, DDX50, TCP1, MAP4K4, EWSR1, PRDX6, ATXN2L, MSI2, IGF2BP1, NEXN, ELAVL1, TARDBP, PPME1, AKAP9, PTK2, CSE1L, EIF4G1, ZC3HAV1, KHDRBS3, SIPA1L1, BRAT1, NSUN2, NUFIP2, KPNB1, CHP1, HMGB3, NONO, UBAP2L, GFPT1, ZC3H7A, CLIC4, PUM2, SRI, LUZP1, GSPT1, RC3H1, CAP1, DDX47, FHL1, SFN, MCM4, SMC4, DHX36, KPNA1, IK, CDK2, SPATS2L, MSI1, TIAL1, MAEL, BANF1, FUS, DPYSL2, SERBP1, PPP1R18, ATAD2, YTHDF1, HSPB1, EIF4H, SYNE1, EIF3I, NUDC, RBM42, CCT6A, PFN2, RBBP4, CCDC9B, CDC5L, OGFOD1, TOMM34, DAZAP1, ROCK1, MKI67, MSH6, KPNA6, MBNL1, CALML5, RBM12B, PHB2, TRIM21, PQBP1, RGPD3, EIF4B, PELO, FLNB, ARPC1B, LARP4, LARP1, HNRNPUL1, NXF1, DKC1, TUBB3, EIF3H, SRP9, EIF4G2, ATP5F1A, ZC3H14, PRDX1, PYCR1, PRKRA, RBM26, STRAP, CNN3, PRRC2A, DPYSL3, H2AZ2, PRKCA, UPF1, ANXA1, MTHFD1, RTCB, EIF3L, EIF3E, CDC73, RAD21, PCNA, DERA, FASTK, ACTBL2, TXN, CHORDC1, CNOT1, CTTNBP2NL, CPSF7, YWHAQ, CAPZA2, PABPC1, PHLDB2, ADAR, DDX3X, DDX1, CARHSP1, HNRNPAB, CIP2A, PFN1, TDRD3, USP5, UBAP2, USP10, EIF3A, HMGA1, STAT1, GNB2, MAGED2, PUM1, RBMS2, DSTN, RFC3, TUBB8, CBX1, EDC4, TUBA4A, SUGP2, SAMD4A, DCP1A, PRRC2C, TCEA1, PDLIM4, CELF1, YBX1, EIF2A, TUBA1C, IPO8, PALLD, SORBS3, H1-0, NUP98, EIF4A1, AGO2, RAB1A, YBX3, TNPO1, CSDE1, KLC1, CFL1, TAF15, DDX6, MEX3B, MCM7, DNAJA1, SRSF4, LSM14B, HNRNPK, DSP, PPP1R10, PRMT5, FXR1, MOV10, DDX19A, TNPO2, CDK1, CENPB, RFC4, EIF3G, DZIP1, IGF2BP3, TNKS, HELZ2, MAGEA4, RIGI, BAG3, PKP2, MEX3C, CCT3, PKP3, S100A9, RNF214, ATAD3A, PAK4, SORBS1, ACTR1A, DTX3L, CASC3, CHCHD3, CRYAB, CPEB1, EIF2S1, PCBP2, TERT, TSLIG3A, TNRC6B, TUBA3C, MAGOHB, EIF3M, DYRK3, TRAF2, NUP205, ITGB1, EIF3K, XRN1, RHOA, CWC22, MAP4, ACTR1B, MCM5, STAU1, CORO1B, SEC24C, KIF23, EIF3D, CTNND1, ZC3H7B, PPP2R1A, PURA, RCC2, MAGED1, YTHDF3, YWHAH, RSL1D1, HSP90AA1, TPM1, RACK1, METAP1, KHDRBS1, ALDH18A1, VCP, KPNA2, CTNNA2, RPS6KA3, ANXA6, EIF2S2, H1-10, RTRAF, TRIP6, MAPK8, SMARCA1, MEX3A, HSPD1, PDLIM5, CBFB, PSMD2, G3BP2, RNH1, EIF3J, TRIM25, STAU2, YARS1, CIRBP, NTMT1, FTSJ3, SMU1, HNRNPH2, DYNLL2, TSC1, DCD, LIN28A, HNRNPA2B1, FSCN1, ANP32E, MACF1, HSPA4, FBL, CAPRIN1, ELAVL4, LSM3, ZNF638, PABPC4, HNRNPA1, TUFM, VASP, IPO7, SMN1, ANXA7, DISC1, DST, BRF1, YTHDF2, RBFOX1, PXDNL, PAWR, SRSF1, SYNCRIP, SPECC1L, CNOT12, KANK2, TIA1, DNAJC8, SUN1, CIT, PTGES3, G3BP1, U2AF1, DYNC1H1, CNBP, SNRPF, LBR, STIP1, OGG1, RCC1, RBMS1, GRB7, LEMD3, SRSF3, SAFB2, HABP4, PDLIM1, SNTB2, DDX21, TPT1, TPM2, POLR2B, PGAM5, PURB, TRIM56, CPSF3, CPSF6, SYCP3, HNRNPA3, CCAR1, UBL4A, FAM120A, PDCD6IP, MFAP1, HMGN1, NOP58, RANBP1, FXR2, DCTN1, SMG1, EIF3F, EIF2AK2, APEX1, EIF4E, EIF3B, APOBEC3G, CALR3, MYO6, WDR62, SRRT, PDS5B, EIF2AK1, FNDC3B, UBA1, YES1, RBPMS, LPP, LUC7L, PPIP5K1, CSTF1, TRDMT1, PFDN4, MAPRE1, KHSRP, YWHAB, RACGAP1, S100A7A, SND1, IGF2BP2, ELAVL2, ZFP36, LMNA, ATXN2, PARP12, PTBP3

Column: JCB_201904098_TableS1.xlsx-All_datasets-SGs_-_Jain_et_al_unfixed
Caption: Table S1 (Excel)
Genes (139): HSPB1, RNF214, EDC4, RRBP1, ATXN2L, RPL4, IMPDH2, MACROH2A2, SF3B3, HNRNPUL1, PTBP1, HNRNPD, POM121, HSPA1A, DHX15, FUS, ILF3, TAF15, DDX17, RPS14, LUZP1, ATAD2, DDX5, IGF2BP1, PARP1, EFTUD2, TUBB, TRIM56, PCBP1, DHX30, IGF2BP3, PABPC4, USP10, FXR1, DDX21, EIF4A3, ACIN1, IGF2BP2, SF3B2, SLTM, NXF1, HNRNPA1, RPS8, DDX47, CKAP4, RBMS2, RBM14, HNRNPL, NOP56, NUP214, PABPC1, HNRNPH1, HP1BP3, CAPRIN1, HNRNPA3, DDX3X, UPF1, TRIM25, HSPA8, ADAR, TSLIG3A, DDX1, FLNA, SAFB, SLC25A5, ILF2, PFN2, PGAM5, RALY, HNRNPA0, MAGED1, NUMA1, LMNA, BAG2, RTRAF, KRT18, MACROH2A1, MOV10, YBX3, G3BP2, ZC3H7B, MKI67, FUBP3, HNRNPH2, HNRNPH3, NUP93, ATXN2, YWHAZ, DSTN, SNRNP200, ELAVL1, XRCC6, PLEC, RTCB, SRRM1, LMNB1, PRPF6, NUFIP2, CRYAB, CBX3, HNRNPR, FLNC, MATR3, SMC3, SMARCA5, HNRNPC, SYNCRIP, H3-3B, MYO1C, TARDBP, COIL, ZC3H7A, SRSF10, PCBP2, BAZ1B, PRPF8, STAU2, RPL14, FTSJ3, NUP210, FBL, IMMT, SRRM2, SUGP2, H2AC6, ZNF638, PSPC1, DCP1A, UBAP2L, FEN1, NONO, H1-0, FNDC3B, NUP62, BCLAF1, DHX9, RBMX, FAM120A, TUBB4B

Column: JCB_201904098_TableS1.xlsx-All_datasets-SGs_-_Markmiller_et_al_HEK293
Caption: Table S1 (Excel)
Genes (123): IGF2BP1, PPP2R1B, STAU1, TAF15, STRAP, LIG3, EIF3G, FUBP3, EIF3C, PCBP2, RTCB, HNRNPA3, TIA1, NUFIP2, RBMS2, ATXN2L, HNRNPF, EIF3H, LARP4, DYNLL1, RBMS1, FXR2, CELF1, DAZAP1, GSPT1, DDX1, DHX36, PUM2, KHSRP, PRRC2A, ZC3HAV1, MSI1, GLRX3, P4HB, PUM1, OSBPL9, FXR1, XRN1, CIRBP, YTHDF3, MAGED1, YTHDF2, UBAP2L, PDIA3, DDX3X, ANXA11, MSI2, OTUD4, BCLAF1, PTBP1, USP10, LARP4B, CAPRIN1, RBM4, LASP1, YBX3, ASCC1, DSP, PGP, THRAP3, SRSF1, PEF1, MAPK1IP1L, UPF1, CSDE1, EIF4A1, PABPC4, UBAP2, PRRC2C, TNPO1, SYNCRIP, EIF4B, EIF3A, TRIM25, CSTB, PCBP1, G3BP2, PRRC2B, KPNA3, FUBP1, SEC24C, APOBEC3C, MAPRE2, SRSF9, ELAVL1, HNRNPDL, KPNA1, RTRAF, IGF2BP3, HELZ, FAM120A, EIF3L, HNRNPH1, LIN28B, ATXN2, EIF3J, LSM12, HDLBP, UPF3B, HNRNPA2B1, EIF4A2, IGF2BP2, SRI, RBM38, YBX1, EIF4G1, TSLIG3A, EIF4H, FUS, FMR1, YTHDF1, ANXA7, PABPC1, HNRNPAB, G3BP1, RBM3, GRSF1, HNRNPH3, PTBP3, TIAL1, EIF3E, HSPB1, PURA

Column: JCB_201904098_TableS1.xlsx-All_datasets-SGs_-_Markmiller_et_al_common
Caption: Table S1 (Excel)
Genes (259): DYNLL1, YTHDF1, FAM168B, P4HB, SRSF1, VBP1, STAU1, EIF4ENIF1, PRRC2A, DSP, PRRC2C, DDX1, RECQL, GIGYF2, RBM38, EIF3C, MAGED1, RBM15, WBP2, EIF3L, FUBP1, ANKRD17, KPNA3, GRSF1, EIF3E, YBX1, STAU2, DHX30, RBM4, ELAVL1, DDX3X, HNRNPF, HNRNPDL, AGO2, EIF4G1, MAPRE2, RBMS2, CAPRIN1, TDRD3, PARN, SPATS2, OTUD4, GLO1, UBAP2L, PRDX1, ACBD5, SND1, MSI2, PEPD, FABP5, TNRC6B, GRB2, IGF2BP1, ABRACL, CSTB, HELZ, EIF3D, APOBEC3C, LARP4B, PSPC1, TIAL1, LSM12, IGF2BP2, NKRF, PATL1, AGO1, HNRNPAB, TSLIG3A, RNF214, QKI, METAP2, EIF3J, ASCC1, MAPK1IP1L, ATG3, CPEB4, USP11, EIF3H, BCCIP, ZC3H7B, LSM14B, STRAP, PAK4, EIF4A3, YTHDF2, PURB, DHX33, HNRNPA2B1, SECISBP2, HNRNPD, CELF3, SAMD4B, SRSF9, FYRD1, TIA1, DIS3L2, CASC3, R3HDM1, THRAP3, FUBP3, SAFB2, CLPP, MEX3B, SRSF5, UTP18, UBAP2, LANCL1, HSPB1, WDR47, PWP1, RBMS1, PNPT1, TRIM71, LSM14A, PURA, LIN28A, YTHDF3, TNPO1, FXR1, KHSRP, RO60, NOVA2, G3BP1, DAZAP1, FMR1, MCRIP1, CELF2, RBM4B, PCBP1, EIF4G3, GLRX3, FAM120A, RTCB, LARP4, CCDC85C, ANXA7, USP10, NUFIP2, PEF1, GOLGA2, NELFE, LSM1, UBL5, OSBPL9, CDV3, ACAP1, FAM120C, DCP1B, ATXN2, SRSF7, TRIM25, YLPM1, TRIP6, PEX11B, PRRC2B, HSPD1, IGF2BP3, EIF4H, GSPT1, EIF4B, ELAVL2, LIG3, PABPC1, HNRNPH3, PGP, PPP1R8, PCBP2, TXNDC17, KPNA1, MSI1, ELAVL4, AKAP13, DDX6, PTBP3, CROCC, ADD1, FUS, XRN2, G3BP2, SLBP, NUP153, C2CD3, NDEL1, MKRN2, CLNS1A, ARMC6, FXR2, ANXA11, NOLC1, SMYD5, EDC3, PTBP1, CSDE1, BCLAF1, EIF3A, HDLBP, ATP6V1G1, ZC3HAV1, KEAP1, HNRNPA3, PUM2, LASP1, RTRAF, SYNCRIP, MEX3C, DCP1A, PDIA3, RC3H1, SOX3, CELF1, SF1, TNRC6C, SRI, TAGLN3, ENTPD1, HNRNPA1, RPS11, ABCF1, SRP68, EIF3G, EDC4, XRN1, EIF1, SEC24C, EIF4A1, HNRNPH1, RNF25, TNRC6A, RBM17, CRKL, YBX3, PUM1, ZC3H11A, UPF1, CCDC124, ADISSP, PABPC4, KIF13B, ATXN2L, AQR, RBM25, PPP2R1B, RBM3, MTCL3, CIRBP, LIN28B, TAF15, GCA, CEP78, GIGYF1, DHX36, GABARAPL2, EIF4A2, DROSHA, PDAP1, RPS24, ELAVL3, DDX3Y, UPF3B

Column: JCB_201904098_TableS1.xlsx-PS-like_structures-Gene_Name
Caption: Table S1 (Excel)
Genes (51): HNRNPA1, ZNF326, SRSF3, RCC1L, HNRNPA2B1, DENND4A, GTPBP4, SRSF5, SRSF9, RBMX, PTBP1, HNRNPL, IGF2BP1, EIF2B5, HNRNPK, HNRNPC, CTSD, ELAVL1, HNRNPR, HNRNPUL1, TERB1, DDX3X, YBX1, SMARCA5, HNRNPUL2, HNRNPA3, TFAM, SUMO2, PABPC1, HNRNPDL, NONO, PSPC1, RBM12B, HTT, FBXO2, PABPC4, IGF2BP3, DAZAP1, SLC25A4, SLC4A8, SRSF7, JAK1, RBM14, HNRNPU, DDX17, SFPQ, SRSF10, RYR3, FUS, HNRNPF, RBM8A

Column: JCB_201904098_TableS1.xlsx-PS-like_structures-Gene_expression_GO_0010467_1_51e-09
Caption: Table S1 (Excel)
Genes (28): EIF2B5, PABPC1, HNRNPR, SRSF3, SMARCA5, SRSF10, FUS, SRSF7, DDX3X, HNRNPF, HNRNPK, PSPC1, HNRNPL, HNRNPU, TFAM, HNRNPA3, ZNF326, PABPC4, HNRNPDL, IGF2BP3, YBX1, RBM14, IGF2BP1, HNRNPC, SRSF9, DDX17, SRSF5, HNRNPA1

Column: JCB_201904098_TableS1.xlsx-PS-like_structures-RNA_stabilisation_GO_0048255_5_32e-11
Caption: Table S1 (Excel)
Genes (5): YBX1, HNRNPU, PABPC1, HNRNPC, IGF2BP1

Column: JCB_201904098_TableS1.xlsx-PS-like_structures-RNA_transport_GO_0050658_5_32e-11
Caption: Table S1 (Excel)
Genes (10): IGF2BP1, HNRNPA3, HNRNPA1, HTT, SRSF3, SRSF5, SRSF7, SRSF9, SRSF10, IGF2BP3

Column: JCB_201904098_TableS1.xlsx-PS-like_structures-Regulation_of_RNA_splicing_GO_0043484_3_78e-10
Caption: Table S1 (Excel)
Genes (8): RBMX, DAZAP1, HNRNPF, SRSF10, PTBP1, SRSF9, HNRNPK, SRSF7

Column: JCB_201904098_TableS1.xlsx-PSPs_in_SGs-PSPs_in_SGs_-_Jain_et_al_unfixed
Caption: Table S1 (Excel)
Genes (27): DDX17, PTBP1, IGF2BP3, HNRNPH1, MATR3, UBAP2L, ELAVL1, TSLIG3A, IGF2BP1, PABPC1, HNRNPH3, FUS, PSPC1, HNRNPA3, RBMX, HNRNPUL1, TARDBP, SMARCA5, HNRNPC, SRSF10, HNRNPR, TAF15, HNRNPA1, DDX3X, RBM14, PABPC4, NONO

Column: JCB_201904098_TableS1.xlsx-PSPs_in_SGs-PSPs_in_SGs_-_Jain_et_al_all
Caption: Table S1 (Excel)
Genes (26): CIRBP, HNRNPA3, PABPC1, YBX1, DDX3X, NONO, EWSR1, CPSF6, HNRNPA2B1, TSLIG3A, DAZAP1, FUS, TARDBP, IGF2BP1, RBM12B, UBAP2L, SFPQ, HNRNPK, HNRNPA1, CPSF7, ELAVL1, PABPC4, MEX3C, IGF2BP3, TAF15, HNRNPUL1

Column: JCB_201904098_TableS1.xlsx-PSPs_in_SGs-PSPs_in_SGs_-_Markmiller_et_al_HEK293
Caption: Table S1 (Excel)
Genes (21): SRSF9, ELAVL1, PABPC1, CIRBP, YBX1, IGF2BP1, RBM3, PABPC4, TAF15, TSLIG3A, HNRNPH1, HNRNPH3, DDX3X, HNRNPA3, IGF2BP3, FUS, HNRNPF, PTBP1, UBAP2L, HNRNPA2B1, DAZAP1

Column: JCB_201904098_TableS1.xlsx-PSPs_in_SGs-PSPs_in_SGs_all
Caption: Table S1 (Excel)
Genes (41): TAF15, EWSR1, PTBP1, NONO, HNRNPA3, CPSF6, CIRBP, SRSF10, UBAP2L, DDX17, SMARCA5, SRSF9, HNRNPK, HNRNPR, HNRNPA1, DAZAP1, MEX3C, DDX3X, TARDBP, PABPC4, PSPC1, RBM3, YBX1, PABPC1, CPSF7, RBM12B, HNRNPUL1, IGF2BP1, SFPQ, HNRNPA2B1, FUS, RBMX, TSLIG3A, RBM14, HNRNPH3, IGF2BP3, MATR3, HNRNPC, HNRNPH1, ELAVL1, HNRNPF

Column: JCB_201904098_TableS1.xlsx-PSPs_in_SGs-NEAT1-binding_proteins_in_SGs_Jain_et_al_all
Caption: Table S1 (Excel)
Genes (26): DDX6, IGF2BP2, SFPQ, SRSF1, NONO, FUBP3, IGF2BP1, PCBP2, DKC1, TARDBP, EIF4G2, HNRNPA1, U2AF1, DHX30, FAM120A, FMR1, KHSRP, TAF15, EIF3D, UPF1, TIA1, HNRNPK, EWSR1, KHDRBS1, HNRNPUL1, SUGP2

Column: JCB_201904098_TableS1.xlsx-PSPs_in_SGs-NEAT1-binding_proteins_in_SGs_Markmiller_et_al_common
Caption: Table S1 (Excel)
Genes (27): FMR1, PCBP2, PTBP1, SRSF7, SRSF1, ZC3H11A, KHSRP, SLBP, METAP2, TIA1, FAM120A, IGF2BP2, QKI, DROSHA, TAF15, EIF3D, BCCIP, RBM15, IGF2BP1, DDX6, NKRF, XRN2, UPF1, DHX30, HNRNPA1, NOLC1, FUBP3
